Paper: PMC11215330
Gene lists read by software from the paper's tables and supplementary files (Rummagene). Names were converted to human gene symbols, whatever the organism studied; row order is not kept.

Column: main.nxml-Table_2-Names
Genes (7): SLC1A1, CLDN2, CLDN3, SLC7A9, GAPDH, SLC6A14, CLDN1
